Paper: PMC11968703
Source: Rummagene, which extracts columns of genes from supplementary tables. Genes are given as human symbols even where the study used another organism, and not in the table's order.

Column: fnagi-17-1532470.nxml-Table_5-Gene
Genes (11): APOC1 TOMM40 NPSR1 TPST1 KLK3 UGT2B4 ABCF1 TANC1 ZNF652 APOE ABCC5
